Paper: PMC7439007
Gene lists read by software from the paper's tables and supplementary files (Rummagene). Names were converted to human gene symbols, whatever the organism studied; row order is not kept.

Column: main.nxml--Gene_Symbol
Caption: Predicted targets function for hsa-miR-624-5p on 3822 bp ss-RNA spike glycoprotein of SARS-COV-2 sequence, accession number NC_045512.2 REGION: 21563–25384ARL4ASOWAHCSYT1CLOCKSTK38LCP1ZNF800DOCK11UAP1NFKBIA
Genes (10): STK38, CLOCK, NFKBIA, ARL4A, SOWAHC, LCP1, UAP1, DOCK11, SYT1, ZNF800
